Paper: PMC6331691
Source: Rummagene, which extracts columns of genes from supplementary tables. Genes are given as human symbols even where the study used another organism, and not in the table's order.

Column: Table_5.docx-0-NON_DIABETIC; Table_5.docx-1-Gene_Name
Caption: microarray analyses was tested by Reverse Transcriptase- PCR (RT-PCR) on selected genes (Supplementary Table **5**)  Click here for additional data file
Genes (9): G6PD ACTB ISG15 VWA1 MUSTN1 SOS1 CALML6 SLC33A1 CTIF

Column: Table_3.xls-Table_3a-Gene
Caption: When the significantly enriched genes from RMA (Supplementary Table **3a**)  Click here for additional data file
Genes (16): B3GALT6 PLEKHN1 TTLL10 ISG15 MIB2 VWA1 SSU72 PUSL1 SAMD11 KLHL17 GABRD SCNN1D CPTP TAS1R3 CALML6 AGRN

Column: Table_3.xls-Table_3b-Display_Name
Caption: When the significantly enriched genes from RMA (Supplementary Table **3a**)  Click here for additional data file
Genes (268): TMX1 TMEM33 OSBPL11 STAM UBA3 MGAT2 TNFAIP6 ALDH1A3 ADORA1 CUL3 INIP VGLL3 SGK1 ACTL6A GLYCTK CMYA5 GLRX EXOC5 MORF4L2 MAP3K1 GPRC5C ROCK1 WIPF1 BDP1 CTIF MTREX COX7A2 ERLIN1 UBE2B LSM5 MKLN1 CYP1B1 COX20 ZNF22 ATP2C1 LARP7 ZFYVE16 HNRNPH1 ETNK1 SLC30A1 PKN1 BZW1 NDUFB6 TIMM10B CEP20 NAMPT NDUFA5 ICE1 POLR2K LSS PRKDC RPE XPO1 TNNT3 ERI2 LY96 ACSL4 DNAJB11 IBTK MUSTN1 PLIN5 MRPL3 RING1 TNNT1 PSMA4 BCAT1 HNRNPR ITGB3BP RGS2 CEP57 AP1S2 MYBPC1 ZNF638 SRSF3 RPS23 PNPLA8 PVALB PTX3 ADD3 NFIL3 IPO7 GIN1 JAK2 MRPL2 GMFG ARHGAP5 MOB1B ERP44 CKS2 PGGT1B AKAP8L TTN MTF2 C7 SNX10 PARK7 C3AR1 CCPG1 CDK12 PTEN CBX3 CCND2 GLIS3 FGF7 HIF1A TWF1 SOX4 TMBIM4 GMFB TBC1D23 CCR1 BLZF1 TMF1 UAP1 CASQ2 MFHAS1 FGFR1OP2 DPH3 NPL SLC15A4 GLS SLC39A14 CXCL8 NDUFA13 TBL1XR1 PPIP5K2 ID2 STARD10 MED21 TLK1 TMEM129 ATP1B3 MIS12 CDC42SE1 KCNJ15 CXCL1 CCT6A MAGOHB RAN RCAN1 TDG CETN3 PPP1R1B ZFAND5 ACTC1 MICU2 SRGN ATP5F1C PCM1 NR2C2 HMGB1 THBS1 LTBP2 ZDHHC2 RBM47 GALNT7 AMD1 GLO1 CHP1 DOCK8 NEMF PPP1CB MYOT SERBP1 CYB5R4 ZFX ATP13A3 ADO PCSK5 TXNDC9 HAUS1 TIMM17A ATXN7 TOP2B ZRANB2 AGPAT2 KLHL2 SLC6A6 ISCA1 LCLAT1 PPP1R2 CRY1 BLTP1 STAG1 NRBF2 SNAPC1 REXO4 SORL1 DPM1 XIRP2 CSGALNACT2 IMP3 SNRPD1 TRA2B ZC3H15 STK38L FH CA3 UBE2D2 MRPL42 SENP6 DYNLT1 ARHGAP32 MYOM1 RAB28 TPPP3 RANBP2 KLF10 NUS1 DDX21 ARFGAP2 NR1H2 P4HA1 IGFBP2 RND3 RRP1B SOCS7 HMGCS1 DES HPRT1 ALG5 CBFB NUDT21 SHC2 ANXA1 HMGB2 SNRPB2 TAF2 STAC3 STEAP4 GNB4 MBNL1 NEK6 ABI1 PRP4K XYLT1 FAM3C TOB1 TMEM9B MRPL50 MDFI KCTD9 UBLCP1 FAS SLC35B4 SLC44A1 CHSY1 RANBP9 IRAK3 CHMP5 ESF1 RP2 KCNIP2 CAND1 BTAF1 CNIH4 SEC11C PJA2 SAMSN1 ECE1 CCT4 RB1 GCLM PPP1R12A HMGN5 RECQL TRIM22 CLIP1

Column: Table_3.xls-Table_3b-Supplied_ID
Caption: When the significantly enriched genes from RMA (Supplementary Table **3a**)  Click here for additional data file
Genes (357): ARFRP1 TLE3 RRP1B CCND2 MRPL50 MED21 ECE1 PLIN5 GPD2 ITGB3BP MYOT RANBP6 PSMC6 SLC30A1 ATP5F1C ARSB SNX10 TNC NRBF2 DYNLT1 GLO1 ZNF638 TGFB1 FGFR1OP2 OBSL1 FGF7 CHSY1 GMFB ISCA1 ACTL6A ADAM12 THBS1 MGAT2 PPP1CB ACTC1 RPE SELENOT ARHGAP5 MTREX MCUB MORF4L2 TMBIM4 TDG KLF10 ATP1B3 SLC33A1 PTX3 CLPTM1 SGK1 TMEM9B PARK7 RAN TMED5 MAP3K1 AKAP8L ATP2C1 HAUS1 DES SERBP1 CXCL9 EEF1E1 LSS IBTK CCT4 TMED7 GTF2F2 CSK STK38L SENP6 TPPP3 TXNDC9 BZW1 ZNF22 CKS2 RANBP2 TAF2 LCLAT1 LY96 RGS2 MRPL3 CNIH4 CD55 TOP2B CNN2 CETN3 TLE2 MUSTN1 P4HA1 OSTC MYOM1 HPRT1 GNLY ACSL4 PPIP5K2 ICE1 ZFAND5 GCLM LSM5 CTSL ADO WIPF1 LARP7 ZFX PRP4K EXOC5 STARD10 XYLT1 CLIP1 RING1 ERGIC2 RCC1L CDK12 SPCS2 NDUFA5 NDUFB6 SLC15A4 TRA2B KCNJ15 FUNDC1 PCM1 CCPG1 PCSK5 PHTF2 PTEN TMEM129 AMD1 TNNT3 SUMO1 HNRNPR MRPL2 NAMPT ALG5 FAM3C AZIN1 SORL1 MTA1 MDFI STAC3 PPP1R1B MBNL1 ID2 PGGT1B LTBP3 RCAN1 GLIS3 SLC39A14 TIMM17A CBFB C3AR1 NDUFA13 NR1H2 TMF1 IGF2BP2 RPL22L1 NPL SNRPB2 LDLR TBC1D23 GLS COX20 OSBPL11 COL1A1 CIAO2A PSMG1 TLK1 PSMA4 SOCS4 RPL31 PALM ATXN7 GPRC5C MIS12 KCNIP2 TMX1 RP2 DPH3 ZDHHC2 UBA3 SNAPC1 XPO1 STAM SLITRK4 TTN KBTBD6 DPM1 HIF1A SRSF3 GLYCTK MKLN1 ELL2 TOB1 HMGB1 CTIF ARFGAP2 DDX21 SLC19A2 ARRDC4 BCAT1 ETNK1 CHMP5 CHORDC1 TNFAIP6 SOX4 CEP20 CNN1 ERLIN1 ZRANB2 KCTD9 DOCK8 CNOT8 CA3 GLRX CUL3 CYB5R4 CSGALNACT2 ADD3 STRN3 PPP1R2 CD47 UBE2B KLHL2 LDHA STEAP4 TXN RECQL GPT TNNT1 ATM ADAM9 RAB28 BDP1 FASN XIRP2 BLTP1 MTF2 VGLL3 ERI2 NEK6 IRAK3 ZFYVE16 NUDT21 POLR2K ZBTB7A MCL1 MYBPC1 RANBP9 SHC2 FMR1 CBX3 F10 CMYA5 RB1 SLC6A6 HMGCS1 PPP1R12A CCT2 AGPAT2 RBM47 MICU2 GNB4 ALDH1A3 INIP PPP2R5E SOS1 NFIL3 CSE1L UGDH CXCL8 ADORA1 PRKDC KRAS PPP4R1 AP1S2 MOB1B TWF1 CXCL10 SERPINE2 ZC3H15 CPEB4 SPPL2A CCT6A CDC42SE1 SNRPD1 TRIM22 MB TMEM33 ESF1 RARS1 SMCHD1 STT3B ACTR3 NABP1 PKN1 SEC11C HMGB2 GIN1 COX7A2 STAG1 ATP13A3 SRGN CASQ2 EFR3A NEMF SLC35B4 SEC24C ROCK1 HMGN5 REXO4 GNAI3 MOB1A CAND1 RPS23 CYP1B1 PNPLA8 STXBP3 MAGOHB PJA2 ERP44 CRY1 IPO7 RND3 GMFG CCR1 ODC1 JAK2 UBE2D2 MTMR6 MRPL42 ARHGAP32 HNRNPH1 TIMM10B MFHAS1 DNAJB11 RRAGA BTAF1 TBL1XR1 YTHDC2 UAP1 TFRC GALNT7 BLZF1 NUS1 G3BP2 ADSS1 CXCL1 IGFBP2 RAP1B ABI1 NR2C2 ORMDL1 SLC44A1 SEC24D SAMSN1 ANXA1 MXD1 UBLCP1 CEP57
